Gene lists read by software from the paper's tables and supplementary files (Rummagene). Names were converted to human gene symbols, whatever the organism studied; row order is not kept.

Genes (15): ALDOA, CD274, CXCL5, EGF, ENO1, ENO2, GPI, HK1, HK2, IGF1, LDHA, PFKL, PGAM1, PKM, SLC2A1
Column: 41388_2021_2133_MOESM2_ESM.docx-2-Gene
Caption: samples from patients with PDAC who had undergone surgical resections were collected between February 20**1**  Supplementary table 1–3

Paper: PMC8816727
